Paper: PMC13720286
Source: Rummagene, which extracts columns of genes from supplementary tables. Genes are given as human symbols even where the study used another organism, and not in the table's order.

Column: v1.xml-TABLE_1-Gene_symbol
Genes (15): ABCD3, ACLY, CAT, ECH1, FASN, PEX1, PEX10, PEX11B, PEX11G, PEX12, PEX14, PEX2, PEX5, PEX6, PEX7
